Paper: PMC10104878 (part 14 of 99)
Source: Rummagene, which extracts columns of genes from supplementary tables. Genes are given as human symbols even where the study used another organism, and not in the table's order.

Column: 41419_2023_5788_MOESM3_ESM.txt--Unnamed_53
Caption: on five independent GBM expression datasets for all the human TFs [33] (Supplementary Table **S2**)  Supplementary Table S2
Genes (1024): MYRF POLR2E CFHR2 HNRNPA0 NEK4 MTSS2 DNAAF19 GNB1L ERLIN2 RASSF6 UGT8 HAND1 TCF21 TAF2 SLC26A7 PPP1R1C SLC1A3 ETS1 RALGAPA2 ETV3 ZNF80 CDH12 DCST2 ANP32E FETUB PDIK1L CABYR FRRS1L FBXO41 CACNA1B RDH14 ZNF20 AGRP CRHR2 TRIP4 ILF2 CLCA1 ZUP1 CEP192 P2RY12 DYNC1I1 SCEL TLX1 EP400 CPNE1 ADGRB3 PTPRT ATP13A3 SP7 CEBPB SERINC2 PPP1R9A EFCC1 LAMA1 AP5M1 H2BC5 HOXC9 LAMB4 ATRN CLEC2B ZNF18 CD38 GATA1 CSNK1G3 AMELX KAT7 CDX4 ZNF443 FKBP15 ARID5B DNMT3L ZSWIM5 TBC1D2B HLF FABP7 FXYD2 UCHL1 CC2D1A PHYHIPL PAX9 STIM2 CTDP1 HSPB7 PRDM12 PXDC1 AMBP KLK11 XPO5 MAP3K1 NEB ZNF211 ZNF608 AGER OR1A1 KPTN THNSL1 N4BP2 EFNA3 ABCB8 CEP68 CPLX3 LEO1 IGF1 APC2 EZH2 TMEM150A KLF12 TCF7L1 PCF11 AKT1 COPS5 RTN4RL1 SLC16A9 NCR3 ZCCHC24 ZFYVE16 GPRC5A SQSTM1 BAD KATNBL1 TRAPPC2B CLXN ZSCAN32 FSCN3 GKN1 CACNB4 COL4A1 ZNF75A PRDM7 FAM120C DCLRE1C LUC7L2 UBL7 KLF16 SOX4 PRSS50 TRPV4 AP3D1 CLK2 G2E3 SET ORMDL2 ALDH7A1 ZNF581 ZNF14 NPPC ZFP3 POLR2I ZNF768 GBA2 ZNF32 SPX CNTFR ANKUB1 TAF12 LENG8 NTF3 FASTKD3 PDGFA HGD TONSL COG6 MYLK IRF4 RTKN2 GAS7 SP2 METTL2A HSF2BP NOTCH3 UNC93A GBA3 LINGO1 CASK RDM1 EHMT1 SMARCD1 BSPRY PWP1 ANKFY1 CNOT4 CEP97 ITGB8 C19orf25 ZNF180 NDUFS3 LRRC41 GPSM3 SPMIP4 SLC17A7 PCMTD2 DCLRE1A PTAFR ALMS1 TMEM101 MYNN FANCF COL3A1 ZSCAN25 TXNDC16 PRIMA1 KCNMB2 BAG6 MOB4 REP15 TM4SF5 FAM184A GJB6 RBM26 SFRP4 ANKRD2 ZNF709 ZSCAN9 HDHD2 PRLR PRDM14 BPTF ENY2 CYP2D7 PRDM15 GNG12 DDX56 HOXD9 POGK AKAP8L RIF1 RHBDF2 POC1A BRCC3 KCTD5 HNRNPA1 IRS4 SMAD1 PHC1 TJP3 GRK5 ZNF607 ASCL1 COMMD2 NFYC EXOSC8 CSF2 TNFSF9 MED25 FXYD5 CHRND VWA5B2 LMO7 DRD2 AVPR2 ITGA11 ZNF521 IL1RAPL1 ZBTB7A ERCC5 ZFP14 AHDC1 ZNF444 FLNA APP ZNF708 FKTN ZNF426 GPLD1 TLX2 DIO3 EIF3E NFE2 SOX18 MED20 NKIRAS2 EFNB2 POFUT3 R3HDM2 XG NUP153 DHX9 NSMF TSN TMPRSS2 RPL36 NR2F6 MUC6 SORBS1 P2RX6 PALB2 PSTK ILF3 DHX15 RNPEP DDX28 OTUD3 ACSM1 PLEKHA2 DYRK2 CHSY1 MED24 CLDN6 HLTF CNBP TJP2 RAI1 RTKN CYP19A1 MCL1 SEMA6A NONO BCL2L2 SUPT4H1 CAMSAP2 APBB2 B4GALNT1 ZNF805 CHD7 SLC17A8 CDK17 ZNF143 TGFB2 IKBIP GABRB3 TAF4 METAP1 GCH1 GIGYF2 PLAC1 SYF2 MAPK13 FERMT3 LTO1 SLX4IP RAB11B ARSB PDE11A OR8B4 KRT222 GAS2 LGALS9 MISP ZNF428 SLC4A3 ZNF430 ZBTB7C PARP3 ASCL2 KIDINS220 OR51B4 TBCB SOX8 CAMTA2 FLRT1 HOXD8 TAB1 TRIM52 CDC14B ADAM28 ZBTB33 DLG4 SETD1B ABHD18 HOXB1 PAX1 RNF39 SNRPD1 CHTOP OR51I1 REG1B NCOA6 FAN1 LDHD ADGB WRAP53 OTUD7A LRFN4 OTUB2 C1orf115 TRIM56 CYP1B1 SHC1 ABHD17A CELSR3 NEUROD1 KIZ BACE1 NSMCE4A EN2 BTN3A2 BTK ADRA1D PROX1 SPAST FGFR2 CEACAM3 SH3GLB1 RARB CFI LCE3E TNXB PON2 IRX5 MKRN1 SF1 RIMS2 DOT1L MOB1B ARHGAP9 AVPI1 SRGAP3 MATCAP2 CHRNG CRY2 RBM3 RFX4 RNF145 ZNF71 FGFR1 CDK13 FBXO21 CCKAR CYP2B6 RGPD1 ACTA2 RAET1E DOK6 EPHA4 GSTA4 CRTC1 SERPINB13 STK31 CCDC82 CCDC85B TMPRSS6 CAPN5 HIPK1 STK35 CDCA5 NADK PRRX1 ZNF285 COBLL1 MPPED2 ABCB11 NDUFA10 SLC8A2 CHAMP1 RNF25 ZNF569 WIZ GRIN2D ATP4A HECTD4 SHLD2 CCDC50 ACOT9 CARD8 CLDN9 PIK3CG NEMF CCDC170 NFIA MCM9 PGGHG CLK3 FAM241A APOL2 ZNF431 BBX NKD1 TENT4A AGR2 ZNF10 CDKL1 MUC16 SNRNP70 SERPINB4 SOX7 CTNNA1 PRRT3 PITX3 ATG2A MAU2 ZNF654 SMARCE1 AGO2 MYT1 DGKI GGT6 MSANTD2 ANO9 LHX1 TMEM259 LRRFIP1 BICRA DRAM2 LPAR6 VEZT CNOT12 MC1R MTA1 LCN1 KHSRP TEX13B SGF29 ARPC3 XRN2 MON1A SNTG2 AFF1 HGS ALDH2 YBX2 REEP3 HUNK SLC35D1 DEF6 KIF26A MTHFD2L TBC1D31 DSC3 APEX1 RABGAP1 SLX4 SLC17A2 C6orf15 SH2D3A ZSCAN16 CLDN8 PCDH17 PLAUR PHTF2 ANXA2 ZNF141 MAGEA9 IWS1 SOX11 DNAJC7 PARP6 FGL2 RBMXL2 KLK8 LAPTM4A FLT3LG UBTF PSME4 HSD11B1 SEMA4B BRIP1 ZNF555 IRS2 LARS1 RAD23A B3GALT1 RSPO1 CCDC28B TERT GINS1 HADH ANKRD13B MICU2 KXD1 TNFSF12 CCL13 GRAP2 NPNT PTN LDLRAD1 ZNF559 DLL4 LMF2 HOXB3 MTBP KDELR1 DCUN1D4 BRMS1L MAFA NEU3 ZNF34 MLC1 ZC3H4 ASTN1 TAS2R10 KIF1A GOLM1 BCLAF1 CKAP5 CCZ1B IER5 KYNU CSTF2T ZNF114 ZNF462 PCGF2 CLEC1A SLC22A17 GFRA4 SLC5A2 CASP1 PGLYRP2 ARL3 BCCIP AIF1 ZNF253 CLASP1 SERPING1 PRCC TRIM22 TMEM45B MROH2B ALOX12B TSPAN10 ADAM18 KLHDC1 PCDHB16 H4C5 SAMD13 C9orf40 PRPH ORC2 SPSB4 DNAJB2 PLG PTK6 CPLX1 TENM1 ERCC3 QPCT DDX3X DUSP4 FTCD HNRNPLL NR0B2 L2HGDH ADAM11 NPFF DNAAF4 NR1D2 ELK3 AZI2 DARS1 ADGRL3 DVL3 ZNF8 S100A4 REM1 VPS52 GFRA3 ITGB2 GRIK5 MNX1 TP73 IQCC NAA11 ATP13A1 RNPS1 CYP17A1 ALDH3B2 POFUT1 YPEL1 FAM120A SLCO2A1 CHRNA4 SYCP1 GABRR2 YPEL3 ZNF235 NRAP RSL24D1 ZKSCAN8 DYNC2I1 ANGPTL3 BRD2 RUSC1 INTS1 CWC15 CLCN4 SLC10A3 TNFSF11 CD33 PMS1 HNRNPH1 ZNF177 TMEM248 CCNT2 F9 ADGRA3 CEP89 SOX2 VSIG4 FAM110B ING3 ZFP37 ZNF43 ZNF155 JAM2 CASKIN2 SERPINB3 EFHD2 MAGEC3 SSX3 BORCS6 RFNG MOGAT3 SYBU PMP22 TAF11 VCPKMT GNG4 ESRRA RALGAPA1 SLC20A2 MESP2 KLHL4 CRP ZNF625 TSR2 RAD51 RBM4 SNRNP200 PIGK XPO4 CUX1 FXR1 P4HA2 ZNF570 SECTM1 CDK8 SERPINB10 FZD2 PHF21B BTAF1 DDIT3 SLC6A1 GRAMD1A MLH1 LY6G5C HYCC2 IQSEC3 BPI SHCBP1 CMTM2 SPPL2B KLHL2 ABCB1 RCE1 PRPF38B TCIM CROCC TAPBPL FUCA2 TMEM88 GNRH1 HYOU1 TRMT10B C8B ZNF561 KLK2 TPST1 KLK13 RRS1 EHF PLCL2 SCGB1D1 RAD54B IFITM5 MORN4 SRRM2 COX20 SCO2 RHBDL1 ATE1 RAPGEF6 LMTK1 GOLGA4 NARS2 POLG2 SLC19A2 ZMYND8 NPPB VPS45 DBP ZNF711 ZNF419 SGCD EDC4 RBBP6 ST6GALNAC1 TFAP4 DOK3 MUC5AC MAP2K7 UBE4A ADARB1 MARCKSL1 CDC6 ZFHX3 ZNF765 CLASRP MVP RXRG ANOS1 RNF111 TASOR GRIN2C TACC2 RFTN1 PRRC2B TSGA10IP NAAA ZNF518A SYT4 AVIL AVPR1A IL11 LARGE2 DPPA2 RBM23 PLAU WDTC1 ZNF221 PADI1 TGFB1 FUT9 CCDC14 USP20 BCL2 MMP15 APBA1 AP3S1 ADAMTS1 RBM39 SUGP2 PPDPF FOXN4 DGAT1 CLIP4 ASB10 FOXF2 OPRPN CMKLR1 DCAF16 TRAK1 C2CD4B CSF1 POU4F1 CHST4 NDOR1 ADNP C4orf46 CLPTM1 ST8SIA1 HOXB9 RAC3 HS2ST1 ZBTB6 XRCC3 RAB11FIP2 NUP210 UBA52 C10orf88 ZNF45 BCL11B ZNF267 SNF8 UVRAG CYP2C18 IL18R1 MED31 KLF10 NKX2-2 RCSD1 GARRE1 HNRNPM PHLPP2 TNS1 SH3BP4 AMHR2 RASSF9 ERICH1 CYB561D2 ZNF800 TBC1D25 SLC35E1 DNAJC8 ANKRD13A DENND4C BNIPL PKLR ZNF24 ME2 SUMO2 ZNF524 PRKDC BAZ1A GPR45 HAND2 AR RTL10 ZNF479 ATN1 CRTC3 GP2 NAP1L3 SIAH1 CLIC1 B3GNT3 TMEM184A CAPN1 PTOV1 NHEJ1 CELF3 KANK2 PARP2 PPP1R13L LCE1D OVOL2 CCT8 MEP1B PLEKHH3 PDS5B TMEM219 KIF3B UNC93B1 FBXW4 CCS PPP4R4 WDR5B ZNF230 POU4F3 BUB3 PHF14 UMOD ZIK1 RPF1 SAPCD1 ZFP30 TAF1 MLLT1 TRIM33 RFXANK TRAPPC10 CDC42BPB ZMIZ2 NXT2 ACTL7B GATAD1 TGM5 GSTCD ZNF804A RO60 B4GALNT3 ABRAXAS1 GTF3C5 FLNC PFKL ACADS CD274 CFAP410 HNF4G CLDN3 ABCC6 SCRT2 ANGEL2 OSR2 TCIRG1 SLC25A25 ELF2 ICAM4 LTK SAXO1 PRPF31 GIMAP5 ASF1A CSNK1G2 BTBD2 GPR153 INA ATXN2L OARD1 TCAP ZNF300 DCAF1 PEG3 TRIM24 ASH2L DUOX2 HTR4 ADRA1B DBN1 MRPL32 DCX RPS6KB1 HNF4A ABHD17B EIPR1 HTR2B INKA2 OR2M5 HSFX1 BMP10 PEPD LAMP3 CD14 SARS2 KLHDC9 SPATA31G1 H3-3B GLMP RABL6 ZFYVE21 TRMT13 KMT5B CA6 DNAAF5 LTBP1 FOXO4 NEUROG1 PLAGL2 RNF38 DGCR8 UGGT1 RSBN1 GTF2B APOA4 OR4D1 CTSC

Column: 41419_2023_5788_MOESM3_ESM.txt--Unnamed_54
Caption: on five independent GBM expression datasets for all the human TFs [33] (Supplementary Table **S2**)  Supplementary Table S2
Genes (1028): TOX4 RBM17 TCEA2 PTK2B KAT6A CCDC136 BAZ2B CTPS2 S1PR4 BEST2 PPP1R13L CNGB3 MSL1 EXOSC6 TTC28 TMEM161B FST ZNF562 CALML6 TNNI1 CTCF PTPRE FLT3LG CIMAP1A F9 AHSG NUP62CL PDIA4 CPEB3 PCNT CRBN ZNF510 AVP KCTD11 OPRM1 SMARCC2 FKBP2 CCDC174 ZBTB5 ZNF787 CD81 ADRA2C MTMR3 BCL6 ZNF99 SIX5 ZFC3H1 MYOD1 TRIM31 SUV39H2 TBC1D5 ZNF287 SOX12 DHX9 ANGPT4 MRM2 ICAM1 ZNF512B CC2D1A ID1 HMGA1 ATP6V0B ZNF286A FTCD RHOH PRDM10 PRKAA1 NACC1 LUC7L3 MSX1 CD177 LRRC3 SOX10 CD37 GP1BB ABLIM1 GBA2 NOCT HMG20B ZFP30 CTDP1 TPM2 TIMP1 ANKLE2 CYP4F8 ZNF583 CDH18 SP110 PAPOLG SIX6 MON2 DYRK2 ZNF566 ZNF146 POP4 CEBPE ARTN CDK5R1 FBXO28 FAM163A ZNF17 NCOA6 GPAM LIN37 SPATA19 UROD CUL3 SRP54 PAGE1 REST ZFHX2 MMP15 NUP133 VCPIP1 MAD2L1BP NTN4 PPWD1 CCNP ADNP2 INTS10 ZNF44 CTSK ZNF417 UVRAG COL5A1 CHGA BBS7 RRN3 NEIL1 ARRDC3 LATS1 CPT1A ADO NDRG2 STON2 STX11 RDH10 CRYBB3 ZFP37 CD164 PPP2R1A RYBP SH2D3A LCOR SFSWAP SLC30A7 LRR1 ASCL2 NIPAL2 EPN1 CREBBP GCHFR RUNDC3A GSDMB CC2D1B PGD ZNF227 YJU2B C1QB A4GALT HAO2 GEM CDK20 RGMA AZU1 LTAP1 KDM5B RLF ACSM1 HNF4A STAB1 PLEKHM2 ZNF324 WTAP C2CD4B GALK2 RHBDD3 CCDC78 MYCT1 SLC22A7 PDGFA NOXA1 SPTBN4 RETREG3 ACTR8 IGF2BP1 MRPS17 CCNK HOXA2 LIFR UBR4 IKBIP HSF1 MORC2 ARAP3 PURA PASD1 CHERP ZBTB39 SYNGR4 AIRIM PDCD10 ZNF329 AASDH PIK3CG DRD5 CD55 CCAR1 NPY1R CDSN CNOT4 PNMA8A ASTN1 SLC35A5 NAV1 SLC5A9 FUT6 KLF16 KAT7 GPS2 DNAJC7 PRSS8 WSCD1 ADAM21 AADAC ST8SIA5 FOXA1 MYCN POFUT1 NMRK2 SHCBP1L SMIM43 ZNF875 DESI1 NFKBIB DENND1C TAF2 CD2AP LIMA1 EPN2 ACTL7A ZNF285 ACTB CA7 PPIG ZNF565 GUSB PRKDC PRG3 TPGS1 FOXN4 TMEM74B MRPS12 RAB34 CRLF2 FAAP100 DNPEP ADM2 ZNF782 RNF17 CPSF1 NFE2 BRDT COLEC10 ZBP1 AGPAT1 MDH1B AFF4 MUC5B ADRA2B FPR2 MAPK3 ADAP2 ADRA1D PAX5 BARD1 FBXO5 SLITRK2 SCRN3 ITIH2 CARD10 AQP6 MECOM TAX1BP1 FAM162A AGER C16orf78 BRICD5 CRY1 FTHL17 DYNLT5 CD70 TRRAP METTL18 HAUS3 ALB BSG GTF2F1 CELF1 ZNRF1 SLC39A6 ARSD KIF20A EEF2 CHMP2A SETD1A FKBP1A ZNF557 CTSC EPB41 EXOC3L4 NYX CNIH4 TMEM68 CCDC61 PGLYRP4 CYFIP2 XPO6 MAGI2 NMBR GTF2H1 EPHA2 CKM TCF7L2 ERGIC2 AFAP1 TBC1D9B ZNF213 TM6SF2 NEUROG1 RICTOR CCDC169 PLK4 STAR MESP1 CFAP46 CALCR CLOCK SEC31B ETF1 FARP1 IL2RA NHSL1 GP1BA RPRD2 ASXL1 SAPCD1 VAMP4 PELI1 MTF2 ODF4 TNPO2 ATF7IP2 FCGR2A RGS10 YY1 RAB11FIP3 MAP3K14 GPATCH8 S100A6 YIPF2 TMEM255B EPHB1 IER5 KRI1 TOP2B TRABD SLC47A2 ZNF136 MYOT RTP1 EEIG1 DAPK3 PKIA LAS1L MTPAP LFNG KIAA0825 SYNE2 SLC35D2 SLC24A4 ERF CEP170 AHCYL1 LRP5 DGKQ DMPK THOP1 CCNG2 ATN1 SPMAP2 UQCRC2 ZNF160 ACTL8 SH3BGRL3 ISG20L2 SLC22A17 ZNF253 IVL CHST10 MEPE TUBB6 CIMAP2 POU3F2 NDUFA5 NETO2 ACAD10 ZNF292 MOGS HOXC13 LHX9 HSPA2 LGALS13 TBL1Y CST5 MAP4K5 CDH10 NT5C3A SASS6 MGAT4A UTS2 MED14 RNASEL B3GNT4 COL4A3 ATXN3L RIMOC1 H1-5 TSSK6 ALG13 FAM161B GTF2I TCIRG1 CBLN3 ZNF180 KDM4A ANKRD2 DCX UNC79 REPIN1 SLC22A14 SOX7 CIB2 RASAL2 GYS1 CALML3 MAPKBP1 UTS2R PIH1D1 KRT3 CBX3 EGFLAM NT5M RBM39 ALPI RAB14 UGT2B11 PAX1 ATP2A2 ALDH8A1 SNX7 LDB1 TEDC2 BEX1 ZNF23 CBX7 PTPN6 ASTE1 METTL2B LENG1 CCL2 BMAL1 LMAN1L ACAN ZNF507 IPO4 KRT14 GPRC5D PRRC2A GPR4 ATP13A3 CACNB4 SMG8 ARL6IP6 CCM2 HDAC1 HCFC1 MAMLD1 SLC26A1 TEKT2 KIAA1614 LHB GGNBP2 TLR7 ESRP1 CABIN1 RBM10 CACNG4 SCNN1A SMAD2 APOC3 MICU1 HNRNPR TMUB2 IFIT3 PITPNA CHRM1 TP63 GLOD4 FN1 FOXN2 C2orf42 ZNF10 ARSJ TSACC ALDOB DCAKD KIF11 SERPINB13 GYPE PTCHD1 HIVEP2 USE1 PXDN RIPOR2 SFTPB SSTR2 KRT15 GHRHR HOXD10 MYH6 TUBA8 CCL16 PDE1A CBX4 VPS26C GPR157 AFF2 NPRL3 OMP ZDHHC22 GPT2 KDM2A SINHCAF UBAP2L CEBPB KLK11 OXER1 RRP12 ESRP2 SRPK2 ANGEL2 TCF4 DYNC2LI1 MRPS18A SHH SUPT16H PRDM14 CPNE7 HSPA1A PAQR8 MS4A1 TAFA2 MARCKSL1 PIP5K1A ABCB9 MAT2A NMUR1 PRSS22 SPRR3 PAXIP1 ORC3 GARIN3 ZBTB9 MRC2 FGFR1 DMC1 LHX3 ANKHD1 SRSF4 OVOL2 OR8D4 BTG4 PGPEP1 RCHY1 S100A14 CAPZA1 ADGRB1 ICE2 VEGFD RUFY1 CENPA MAP1A TREH KLF3 ARMC9 SETD2 CNPPD1 KLC2 CEP89 RRAGB ZNF205 ZNF492 ST7L BRD7 TNMD SLC17A2 POC1B TRAM2 OGA ABCD1 ETV4 ODAD1 TOP2A BAZ1B OR4K15 B4GALT4 STKLD1 TECR CXCR2 ZEB1 SPATA2 TNRC6A SLC25A23 ZNF629 RNF214 NUDT5 ARF3 AMH NR5A2 FBXW8 FGF22 POU3F3 HMX1 SPTAN1 ZNF256 AMPD1 EXOC6B ZNF680 USP48 RNF24 ABO ZNF236 C4orf46 CEP192 ZBTB43 CD68 MAPK8IP3 RABIF FNBP1L RRP1B ZBTB17 PAK4 SLC25A14 ZBTB14 ILF3 ZNF107 RNF123 EPC2 SFXN3 OSM ZNF426 RGS6 THAP1 ITLN1 MTO1 ISCU YAP1 PLEKHM1 FBXO38 CNTFR TSPY2 GCNA CNIH2 VPS8 POLR1B LCLAT1 FAM53B MCCC1 PM20D2 TERF2 TCF3 AREL1 ZSCAN9 SEMA3F PCDHB9 ANOS1 ZNF45 POLQ FBXW5 SBSN HAGH AIRE EIF4E TFG NIPSNAP2 RPP38 RTBDN SARM1 PNMA3 CIDEA LMTK3 GRIA4 RGR CDC73 AK1 ZZEF1 DRC7 SMG1 KSR1 POLG2 DOT1L PRDM8 CNDP2 P2RY4 KIFBP PDZRN3 CD163 ZNF627 DENND1A BOP1 ZNF331 BTN3A3 TOX3 DUOXA1 TLR2 ENKUR PDPK1 CARF LTBP4 JMJD1C JRK ZNF776 ALOX5 SS18L1 WDR62 DMXL2 NKX3-2 RPS20 ZNF625 LAPTM4B NOVA1 TSPAN32 ZNF223 ZNF92 ZNF43 SZRD1 TUBE1 OTUD7A NFS1 PTGER3 VAX2 RBPJL POLDIP3 EVX1 NPAS3 CLDN17 PPIH CLPX KISS1R DCTN4 RRP15 SH2D3C HIPK1 PHF10 RABL6 CDCA7L NLGN1 KIF1B PRAMEF8 ZMYND8 HGS EDC4 TMEM145 ZNF578 CASK SULT2A1 CFD LYZL2 ALK CFAP20 POU2F1 ADAMTSL4 HTR6 ASB14 CHM HAUS5 SLC12A5 OR5B12 CDX4 GNB5 ZNF800 C1orf116 SERPINB4 LRTM2 MISP ELOB EZH2 CENPC TAGLN DCAF6 CPN1 DNAJB5 P2RY2 HES6 VCPKMT SOX17 MYT1 PON1 ANXA5 MTFP1 MMP28 SOX8 OSBPL3 SLC5A11 DCAF7 ZBED3 SEMA6D BHMT NOTCH4 CNRIP1 CCS ABCC2 SLC25A36 ZNF117 MAU2 HP1BP3 RBM25 RHPN1 TYSND1 CLIP1 PROX1 RBM15 NOX1 ILF2 LSM14A ACSM2A GALNT13 FOXA2 GAD1 CEBPZ ZNF564 PLXNB1 GRIN2D TUBB8 PCLAF MAGEC1 CD2 AEBP2 ZNF235 SOX11 ACLY RBL2 SLC25A29 COL4A1 LPA LHX5 BHLHE22 ACSS1 ITSN1 KLHL11 ZNF791 GLI4 TASOR2 PANK3 COPB1 CRYAA DLX1 SETMAR ALDH3B2 H4C7 ZSWIM3 ZNF773 TYW5 SHCBP1 SLC8B1 EYA1 HPS4 D2HGDH ITGAV RAD54B KRTAP5-1 NOVA2 SPRED2 HCN2 ZNF280D SPPL2B CPSF6 CAPRIN1 LIG4 SWAP70 IFIT5 CHSY1 KCNJ15 KLHL29 FAM193A CEP162 LNPK GTPBP8 OXT POGLUT3 NUBPL SBNO1 ZNF3 COG2 DDX31 TANK OR10H2 RFX2 XAF1 CRP COL6A1 MXD3 MAOB PVR ENPP2 UNKL ALDH16A1 AKNAD1 MAP2K3 SLC26A7 S100A11 ZNF468 ZNF335 HACD4 SYMPK UBR5 CELA3A ZP1 ZNF792 RNF157 SENP8 CIZ1 MLPH MRPL47 AQP8 PKLR HNRNPM EDEM3 CCL17 ARAF USH1C WDFY1 PHF21A VPS37B COL5A2 DAP3 KATNB1 QTRT1 SENP6 CTSB POLR2C ELOVL4 MAP3K7 GNA12 PPP2CA TRIO MTRES1 IFI30 ZNF600 KDM1B GALK1 MSLN PIK3CD RAMP2 ZBTB45 SH3BP1 IFITM5 MINPP1 SOX5 SORBS1 PAXBP1 FZD2 CCL13 ASH1L SMARCA5 SERPINH1 CDC23 FAM222B TES OTP HOXA11 CPB2 DENND2B TRIM33 IFT56 CTDSP1 AMTN ANKRD17 PRKCE MUCL3 CBX1 LCE1B RPRD1A CNGB1 TSPAN11 TNFSF14 CALML5 TUBA3C CSTF3 ZIK1 MGST2 UAP1 OR10A4 VEZF1 ZPBP NCAPD3 DKK4 STAT6 FLNC ZSCAN25 DNAJC2 RNF39 HADHB TNK2 CDK2AP1 LARP1 ATAD3C DHX38 LCE5A ZNF221 ESD SBK1 CNTN1 CYP46A1 PEMT TAPBP ZBTB24

Column: 41419_2023_5788_MOESM3_ESM.txt--Unnamed_55
Caption: on five independent GBM expression datasets for all the human TFs [33] (Supplementary Table **S2**)  Supplementary Table S2
Genes (1024): ADRM1 EPHA1 CNTN3 ZNF134 RAD54B MED1 CHMP5 ALDOB FBXL17 RAB3C BANF1 RNF170 PPP2R5A SUPT4H1 H2BC14 ZBTB49 PPIL2 MMP11 ABCG5 EIF4H STATH IRS2 CELSR2 SLC9A6 ID4 CEACAM1 SNRNP200 ZNF415 TNPO3 PRRC1 LRRC4 DBF4 GOLGA4 MDK ANGPTL7 ZNF660 ACTR5 ZBTB47 FKBP5 ZNF181 EMP3 THBS1 BTBD2 GRPEL2 NODAL EED DGKD CDH11 PPP5C ATP6V1B1 SLC25A42 UTS2 CTSA MAN2A2 ZFYVE26 SYT1 GPR171 RBM12B NOX5 ENPP2 TIMP1 GRAP2 XKR3 PDC ZFYVE16 TET2 IMPG2 COL1A1 RIMS3 ACTN3 ADAT1 B4GALNT1 SUPT7L LRTM1 PAGE4 LAMB2 RARG CSNK1A1L ZNF493 MAP4 RINT1 TNRC6C TMEM100 KAT6A CTSG NPC1L1 ACTMAP DRD4 ARHGEF26 SYNE2 CROCC LCE1D PPP4R3A ANKZF1 CERT1 CXCR5 ADRB3 GPX4 TEX14 NUP160 LRP2BP FKBP15 IFITM2 TEKT2 SLC16A3 CRB1 PDE4C NPM2 CEP135 HOXD11 SMAD5 RBMS3 ZNF189 PTCD3 XIAP HYCC1 AKAP8L PRRX2 PPME1 FARS2 STBD1 ILF3 LRFN3 FOXB1 LPGAT1 NPVF CFDP1 CELA2B SFXN1 ACSM3 MOB4 KIF22 TRIB1 SHOX2 PRPF38A BATF2 SMTNL1 DOK2 GCN1 ZKSCAN5 KLHL20 RRM2 PRSS21 PGAP1 HTR1F ALS2 SLC47A2 HDAC2 ZBED8L BORCS6 SF3B3 TASOR2 ZNF444 PRPF38B ZNF43 TM9SF3 GPATCH8 CBLB POF1B SRGAP3 NEU4 HOXB7 DHX9 RAB11B LRRC32 ATP13A1 ATP6V0A4 COL27A1 MS4A3 POLR2I FANCC PROX1 SYT11 KCNE3 GMPPA ACADM BTN1A1 PKP3 PIM3 SAMM50 SLX4 EML3 SLC6A2 SP2 ZNF71 HIPK3 EEF1A1 BAP1 ZNF202 ZNF200 TRIM47 MYSM1 TGIF1 MTARC2 CACNG4 PLCE1 ZNF253 ZNF230 HSF2 LDLRAP1 DGKB ZNF211 CDR2 ZNF805 TBX3 IRS1 NDOR1 TEPSIN MVD OR1J1 MATK CHERP PRDM12 TEAD1 PRSS22 KYAT1 CD7 SASH3 MRPL30 CHGA C1QL1 PLIN4 NUP35 SHC3 ANKRD11 AP4B1 RRN3 PTPRA SRPK1 PTPN23 SIAH1 ARFGAP2 ANO8 TADA1 STH TAX1BP3 MIB1 NCOA6 CEACAM3 COL14A1 LSM14A SOX9 PTPN22 ADAMTS15 GIPC3 LRTOMT VDR NOCT NXPH2 HES7 ESR1 BANK1 ZNF614 PLAC1 CD274 NANOG PUM2 ZNF300 CDCA2 SUDS3 MINK1 IRF8 GLI2 SYT17 GPR65 ING4 SCGB1D1 GALNT1 LYSMD1 SUSD3 BEND4 SGCZ GNAI2 DDOST CCL13 GTF3C4 VRK3 INTS7 CYFIP1 ZNF141 PRDM7 PRRC2C PNPLA3 MUC7 ZNF600 SPEN RNF39 SWAP70 FICD SNX8 RANBP17 CAST PSD3 LBH RFC5 TNIK ZNF486 RBM10 PRPSAP2 SET BEST3 MFSD12 SH3BP5L IL26 ARRDC5 COMMD10 GNA15 CA1 PYY GFRA1 ADRA1A ZNF641 ZNF471 TCIM RBM4 CSTA PDZRN4 PABPN1 DUSP16 LCE5A DUSP14 TMEM161A ZBTB43 PLAT TMPRSS11D GRHL2 NUCKS1 AADAT WDR73 DCTN3 PNPLA2 TESK2 CDK13 RACGAP1 GOLGB1 SRRM4 BAZ1A OR6A2 OR8K3 CENPE CCL21 EFEMP2 ZNF572 ARAF VPS54 CFAP410 ZNF585A MAP2K2 NFKBIZ AQP2 CHUK CEACAM4 RHBG AMPD1 ZNF234 TAOK1 RELB GUCA1B POLL ERBB3 CLCN5 CYP2A7 EPO MYOD1 NOD1 RFWD3 CTSS ACVR1B SGPP1 ZNF84 CD3E FGD4 DMWD IL13RA1 SMPD1 ARHGAP18 CASKIN2 ODF4 ASTE1 NCOA5 DDX3X GMEB2 PODXL2 IFITM5 TMA16 ZCCHC3 ERC1 HELQ SV2A AFF4 CTDSPL2 CALML5 SP140 COPB1 UNC5A TIMM21 ANXA13 ACY3 RNASEH1 CNKSR1 AKAP13 SLC22A2 MIA2 CD248 ZKSCAN1 TRIM52 RANBP3 OR10C1 GLRA2 GPR139 NEUROD1 REV3L SRP72 ZNF510 CNIH1 DCAF8 SUN5 TRPV6 RHOA SULT2B1 YLPM1 NCOA2 SETD4 C6orf118 CHD7 TIGD6 MISP RALGAPA1 TRIO MRPS31 NAP1L3 HIC1 ZNF287 ART3 RSBN1 CCDC93 NFATC1 NKTR SLC25A12 KLHL2 SIGLEC9 LYPD4 NBEA NPBWR1 SLC1A4 PHOX2A KCTD15 EZH2 SNTG2 ZBTB14 SHARPIN RFX7 EHMT1 TOMM34 IAPP DR1 ASCL1 KLK13 MEX3A DMXL1 TGOLN2 DHTKD1 TMEM74B LRSAM1 PLA2G2F SLC41A1 SNX29 CARF ZNF133 C3orf70 CDC23 DOCK8 PGBDF LONRF1 IFNA4 CABIN1 POLG2 ZNF155 PRSS12 PLOD2 BRF1 ZNF440 ZNF14 PDE11A UBALD1 FADS3 XCL1 GPR156 COL6A3 RFX3 TTC21B YIPF2 NT5C2 CRP SLC30A3 DGKQ NLGN2 CDC123 CACYBP KRT5 CD5L IGSF8 KHSRP ARID3A OR5I1 SLC35F6 DRD5 ZDHHC23 CD300LB ADCY10 ETV3 ZNF675 COQ2 RHAG SARAF PROZ BATF3 ADAM20 CDK6 KDELR2 RBL2 ZAR1 SMNDC1 CFAP100 PRSS1 GJA9 TANC2 CNTFR UST ITPR2 PFN2 FAM163A MYH6 AP3M1 PITX3 RPL5 OR1A1 CTAGE1 NFATC4 ATP5PD ZNF552 ERP44 PTPRS DRD2 TMEM131 ADRA1D TRMO ZCCHC8 KIF4A TTR MRPS35 SACM1L MADCAM1 ORMDL3 GSC PCNT MFSD1 ACOXL BCL7A SH3YL1 FUT1 IGLL1 FANCB ZMYM1 IBA57 CLIC1 ODAM CCNP INSL3 CALML3 FCGR2B EDEM2 SERPINB10 CHAF1A RMP64 MAP1B SLC37A2 NAV2 LZTR1 ZFPM1 SMO WNT1 SPACA3 IFFO1 HAUS2 RECQL5 LHFPL4 KANK4 BACH1 SYCP2 FCN1 TWNK ARVCF TUBGCP2 NOS1 GPLD1 ZNF311 SOX4 RPL37 TCF15 DROSHA MAP7D1 RTF1 R3HDM1 CCDC9 INHBE REPIN1 ABCD1 LY9 RABIF DLX4 JAM2 SOD2 GNA12 GNE YTHDC1 EFHC1 GAL3ST4 C8B PPIG BICRA NUMA1 APOH ZNF500 HCN4 BBLN GPR45 TLE2 DKK1 TNFRSF10D EMX1 CRYGA KIAA1549L NR2F6 HOXC10 ZNF799 LPAR4 PRKRIP1 TFCP2 TXNDC2 PKP2 ZNF428 TFAM DUSP15 GRIK5 KPTN MGA ZNF594 GBE1 ACP2 PATZ1 ESF1 SFTPB PLAAT3 EP400 PTH2 SPCS3 HNF4A MPHOSPH10 CCP110 FIP1L1 SERTAD3 EFCAB14 KMT2A KRIT1 F2RL1 KIF11 PDX1 TMCO6 ARSF APBB1IP KLK3 PRSS33 MBTD1 SLC60A1 PIPOX LHFPL6 TP73 NPRL2 PABPC4 BPTF GARIN4 NPAS1 MAGEA11 ZBTB7A SIRT6 ZC3H10 HPF1 COMT MYNN KAT7 BNIP1 VSTM2A TRIM33 POC1B NRF1 FEN1 PRLH HNRNPH3 CCDC15 AGBL3 VPS37D ZNF746 CPSF6 DDX51 EFR3B CRIP1 ARHGAP22 DES GALNS INTS10 GRIN2D PIGB ZNF426 CHEK1 CSMD3 PDGFRA AAR2 SCNN1B TBC1D10C SERPINB7 ORC6 SMAD1 KBTBD4 CMTM7 MMADHC ZNF564 PTBP1 NTHL1 GTF2H4 MAU2 IBTK CIB1 XRCC1 CLNS1A EDA2R ATAD5 RTKN2 PPM1E BCAT1 IGFALS ZNF571 ANAPC1 ZNF830 CNR2 LDB1 ICAM2 CCDC146 ANKRD27 RAB39B DLL3 ASH1L CDKL2 FNBP1L NOL11 CYP11B2 KCNH5 SLC35D1 GLYAT MECP2 TTC28 ZKSCAN7 RIPK4 RBMX HIRA IFNL1 CARD14 XPA TULP1 NREP CYLD SCCPDH ZNF771 NR3C1 MAP2 KCNK6 SIRT4 SOX11 SPIB RAB40B COL4A2 RUFY2 KHNYN MCM10 BUB1B ZNF800 POP5 OR10G8 NLGN1 SPDL1 ZC3H12B CACNA2D2 ADSS1 PBX3 FBXW4 POLD2 CCR3 LIPT1 HOXA9 ABCC2 CAMK2A ZNF347 RHOV NFATC2 DNAJC21 CGNL1 SCD APBB3 ELMO3 SELENOV VIL1 TMEM222 SDCBP2 GAB2 MAML1 ABHD2 NFU1 ZNF776 PABPC5 EEF2K KIR3DL3 ZNF85 ZNF30 ACSM1 CLDN2 CDX2 ZBTB40 NUTM1 CCNK PARD3B GDAP1L1 TRO HNRNPH1 ZNF665 FCHO2 ELP2 AMN C9orf57 CBFA2T3 SCUBE3 ZNF91 ADPRHL1 PTPN11 IRF2BP1 JMJD1C STK38 NAT14 SRCAP PPM1K WASHC4 MBD3 MDM4 FAN1 GREM1 ZNF24 ZNF174 FOXO1 IL4R C6orf47 SPAG1 TNFAIP2 ZNF664 VEZF1 BRWD1 NPAS3 HTATSF1 CCDC148 IL18RAP SAA1 DMD WDR19 NPTXR IER3 SCAF11 ATF5 ZNF646 TMEM94 ANKFY1 IRF1 ACVR2B TLCD3B KRTAP1-5 SCNN1A DCAF7 TUSC3 ACTL8 TRPC3 ARHGAP19 ZNF804A TBC1D17 CD33 P2RY11 EPCIP ZNF263 ZNF121 UTRN HAND1 PAX1 NECTIN2 RBPJL FOXG1 PRAMEF2 FGB AFF1 CDK5RAP3 ELOVL2 DVL2 EVI2B CXXC1 EHD2 FOXC2 CACFD1 CRELD2 MTREX HNRNPL EEF1E1 SH3GLB1 TEAD3 SSR3 DUOXA1 MYO1F APOOL HOXC11 SLC25A18 SERPINA6 ABHD4 BCL2L14 UNC119B ANKRD13B MCC APOBEC2 CDC37 SKI NBN SOCS2 FAR1 CRABP2 ALAD CST6 ZNF613 RAB31 DCAF12 SRSF12 GPR150 C1orf35 H1-10 ZNF138 BUB3 HMGCS2 CD72 NEUROG2 DDX52 B4GALT7 WIPF2 PLD4 CCDC80 IRAK1 ZNF559 CKS2 BARX1 SF3B4 MRPS12 MAFB PPIP5K2 MAGEA8 WDR89 GNL2 DGAT1 EPHX3 ARHGEF11 SRSF2 ZBTB5 HDAC5 LRFN1 INTS5 PPP6R3 RAPGEF4 ZNF92 APOA1 PRKCH RNF214 HNF1A S100Z CD8A PLEKHA1 ZNF354C MAP3K15 RBM6 SMARCA5 PRPF18 MAGEC3 ASPNAT NEK1 SFSWAP CRH ADAP2 SENP7 EN1 BCL2L10 RNF19B KRT18 H3-4 DZIP1 ZNF548 ANKRD53 PPCS ACTL7A ZNF177 FOXJ3 SERPINB1 GRB14 ZFP30 HEMGN RNF40 KIR3DL2 DGKZ ZNF358 DHX35 ANKLE2 POGZ USF2 DIDO1 ZNF547 ATP1B4

Column: 41419_2023_5788_MOESM3_ESM.txt--Unnamed_56
Caption: on five independent GBM expression datasets for all the human TFs [33] (Supplementary Table **S2**)  Supplementary Table S2
Genes (1034): AVPR1B TRIM23 SLC39A12 NHLH1 CCL20 R3HDM4 ZSCAN10 COL3A1 PDE2A GGA1 IHO1 CORO1B TIGD7 FLNA CORO1C TMED9 ALG3 PLPP3 MAGEA9 ZNRF4 NTF3 PRDM15 HDAC5 METTL3 APMAP SENP6 ANK1 CELSR1 CRX ZNF682 ATP6V1B1 SLC29A2 ERCC6 MLXIPL KDELR2 CD2AP NHERF4 BTBD6 SIRPG IDI1 RARG MTA2 CBX1 L3MBTL1 ASGR2 CNOT8 PCNX4 PDCD4 GALNT8 ADGRE3 GRM3 CPSF1 GJC1 ZKSCAN5 DCLK2 TMEM182 LTBP4 BLTP2 DUSP15 NCAN EYA3 ZBTB17 MIS12 MEX3D LRRC32 CNTN5 SLC25A36 CCDC82 ETV7 ACTL6B RNF19A NEUROD4 CXXC4 DDX27 PFN2 ZBED3 SYT3 KIF3A E4F1 ZSCAN9 EFCAB14 CKMT2 BCL7A SLC25A32 PRSS2 CYP4F2 AVIL INSR DLD MAP4K1 LIMK1 AFP SPEM2 FEM1A PYCARD TRIM50 FAM193A NABP2 CCDC59 CHUK AUTS2 PTGR3 COL15A1 GOSR1 XPOT EFNA4 TF CSTF3 CSF1 ANKRD13B FOXJ3 RIBC2 FAM199X CDK3 RNF130 PIK3CB NFIB NFKBIB STK10 AGR2 NXF1 CRYBA2 ZNF442 FGB POU3F1 RCOR2 ARL4C LMNB2 UTP14A AGFG2 NRL EDIL3 TAF11 FAM50A CSPG5 ZBTB20 EXOC3L2 SLC1A5 WASL STAG1 SORBS1 H3C6 OTUD4 SERPINA4 KLK2 ZNF91 UBA7 GNL2 ZNF14 SLC29A1 PKIB INPP5E RHOV CLEC2B BRPF1 OR5J2 NDUFB8 HSF4 BLCAP TMEM217 PCF11 NUP153 PDSS1 ADIRF ABRA RELA RNF126 B4GALT7 TBX10 HAL TOGARAM1 METTL4 CASR ASTN2 ZNF585A ZCCHC14 MRM2 GRIN2A CDK6 ZNF627 STAU1 KBTBD6 RO60 ADAMTS2 DMP1 MAZ ACSM3 UBR7 CARD14 ADAM11 WWTR1 TBXAS1 ALK PPP1R14B WDR5 ZNF440 PPP1CA STOML3 TTC33 PRRG2 ZNF212 ZNF8 COL10A1 SCML2 BOD1L1 NOL11 ATP13A1 BACH2 ZFYVE16 TRDMT1 FRMD1 TADA2A CYP2J2 ZNF273 BLTP3A CREB3L4 ZNF671 ZNF507 IFI30 IL17RE YWHAE MLNR CDK16 PTK2 TBX6 BTAF1 NMRK2 C5orf24 COG5 CIROZ DYNC1LI2 DNMT3A SDR42E1 SLC6A5 ETV6 ZNF674 RBM4B FAM227B SLC39A10 SPDEF SPATA4 NDC1 ADAT3 CDH5 TOE1 TRABD GUCA1B SHANK3 ZNF582 PANK3 TMEM258 CDC42BPG IFITM5 CASQ2 ZC3H4 BFAR MOS DOK2 OSBPL6 LMO1 HCCS TCF21 ZNF519 SH2D1A GBE1 ADORA1 SMARCB1 A1CF MOXD1 DDIAS GCNT2 TYR LUC7L2 ZNF285 NDOR1 MED18 ALDH3B2 ZNF792 LAT2 BCL9 SEMA6C DGKZ ZNF385A TAS2R10 CDHR5 MEX3C GPBP1 RSBN1 BHMT PLEKHG4B NFATC2IP NOL7 EXTL2 CLIP1 ERCC6L2 ZNF253 NRROS MRM3 CRIPTO RPL3L BBS7 AMHR2 MCM10 CDK2AP2 FGF8 IKZF4 CA11 PLAAT1 FBXO42 ZNHIT6 ZMYM4 RAB25 ANGPTL2 SPIRE2 TFAP2A DUSP21 KRTAP4-1 RPRM HSPA12B SLC25A11 PRNP POLD1 CAD CNTLN TNFRSF1A FKBP14 GIMAP5 GPC4 RFX5 LAMB2 HIC2 WDR83OS LDB3 BNIPL HAND1 TRIM33 DNHD1 SGPP2 FOXM1 AR HAUS2 SLC24A5 CDYL KCNC4 FAM222B TTR MTMR12 TESPA1 TBC1D10C CCNK ARID1A ZNF655 NOC3L IFITM1 CYLC1 ZNF57 KRT15 FRMD6 TADA1 FAP NONO ABCG2 ZNF765 ZNF397 PRPF31 HLX THBD U2SURP ADM2 HOXC4 TLR9 MEN1 FANCI EEF2 TEX11 ZNF85 TBCCD1 WDR41 ARTN EPHA1 IWS1 TJP3 SLC5A6 NLRP7 NKTR GALNT3 ROR2 ANKRD54 SAMD10 SIX1 BTN2A1 MYO5C NPRL3 THBS2 MOSPD2 ATMIN KIF22 PDPK1 ZNF579 PRAMEF1 PRSS12 KAT6B TEX28 OTOR FAM204A ZNF493 FAM120B TAB1 CLIP4 MAP2K2 TSEN54 KATNAL1 MRTFB CHGB ARMC12 VPS11 BSPRY CHAT ZNF263 SLC2A13 PROM1 CCDC102A PIP4K2C ADNP SELENOM SMAD4 SATB1 FEN1 KDELR3 OR2J3 SETD2 CTSD SRPK2 ADAMTSL2 MOCS1 PARVB CTNND2 FRY ARMC6 F3 POLQ NFATC2 ACSM1 ZNF552 NAA40 NAP1L4 PIGL PPP4R1 MEOX2 GPR153 MYO9B AGRP HAUS5 CDC14B MPIG6B CEACAM5 FAM20A COL1A2 ABHD14B RFX3 COLGALT1 HNF1A BLMH TMEM259 TCF4 GPR137 SULT2A1 CEP68 HOXA11 ASCL1 ALDH1L1 AADAC THADA GDF9 PTK6 KLK4 PYCR1 KIFC3 KRT75 CNOT4 OTX2 UBE2D4 NOTCH4 OR7A17 ANXA9 ZNF207 SEMA4B IGL CHAD CUL4A OGA CD244 OLIG1 ZNF438 ADGRE1 TBXT CRAMP1 PURA ZNF345 FOXG1 NUP98 PROZ HTR1B MAPK8IP3 IGLL1 CYP4A22 CSPG4 NBR1 CLDN9 GEM ZNF799 NOL8 CXCR5 GPX5 AGPAT2 GNS RAD51AP1 TAF8 SRRT SBF1 ZNF197 SLC5A7 SZT2 SUMO2 PCED1B INAVA CEP85 SPX MCM4 SLC5A4 TSHB CACNA1I PHIP GABRQ HERC2 PITX3 PELP1 INTS15 CHD8 PTGFR STRADA SLC35E1 ZNF260 ZNF583 H4C2 ZNF562 HCFC1 ZNF283 CEP83 MUC16 PPP1R3C BORCS6 TAF7L ZNF816 IL1RAP NXPE4 BOC PPP1R15A MED25 MGAT4A ZNF146 ZNF222 OR12D3 STEAP3 LCE5A CD69 ELOF1 MYCL ZNF354C RASIP1 AGMAT CCR4 TAF1D DNM2 TNS4 ANGPTL3 THAP6 ADAM30 GBA2 VPS26C IPO4 ZNF558 LIN37 LRRC39 PHF8 PNO1 HRK LRRC37A3 COG4 TBC1D24 CHRNA4 ZNF786 SACK1E MCTP1 CLDN18 TEX261 ING4 CDCP1 PRIM1 PTPRZ1 FCHO2 ACBD4 ZNF668 TWF2 POMGNT1 AQP2 NMNAT1 SNX18 NR5A1 FOXO1 SPINK7 BCKDHB REV3L ATAD2B SEMA6A PPP6C IL4R CEP170 PLCB4 COL5A3 RCBTB2 SLC2A7 SERPINA11 OLIG2 DOK5 ZNF41 RSBN1L TAC3 GPATCH8 SH2D2A DNAH1 CHD6 ZNF23 WNT11 TRAPPC9 PSRC1 DPYD PAN2 SURF6 ZNF510 STK25 CHRNB4 COMMD8 NSD2 SPACA4 CBX6 FGF22 GNG4 CFAP410 GTF3C6 CACNA1S NMI ARC LRRK1 GSTA4 ADORA2A SETD5 NPL FBXL8 KCTD11 NBL1 IGF2BP3 SRCAP KIAA2013 RFC4 SFRP5 SNRNP200 COLQ UNK SRRM2 THOC2 ZNF324 GTF2I PPFIA4 IL6ST AOC2 KHDRBS1 ZNF44 TFAP4 SNTB2 ADORA2B ZXDB CAMSAP2 FCER2 AATF PGLYRP2 TAF2 ICMT SAMSN1 RNASEH2A NET1 BCL11A OR5M10 CD79A ATP5PD PERP MAT2A ZNF10 DOP1A FUBP3 KLK11 CPEB3 CSTA AGO1 GPR171 POLD4 TAF5L MRGPRX3 DNAJC5G PRAM1 HNRNPK FYB1 CABP2 GP9 ILRUN ZFP28 DNAJC13 PTPRK SCUBE3 ST8SIA5 MARK3 CA5B SIM1 TSPAN3 MAGEA4 HNRNPA2B1 RHOJ PHETA1 ARK2C CPSF6 PUS7L MED13L ZNF500 DNAAF3 FOXC1 CXorf38 MTFR1 KDM5C KRT80 MCAM LDHB LHFPL2 HNRNPDL ZFP30 FABP1 ANP32A B2M EIF3B SYTL4 SPATA2 USP10 CEACAM3 CTH BIRC7 IL4I1 FKBP10 ZNF274 RPS2 PKD2 ZKSCAN7 FXR1 DCP1B GNPTG RIPK4 PATZ1 KANSL2 ASB9 IFT20 RETREG2 SLC14A2 TRIP12 STIM2 RAC2 FLT4 SIRT3 SLC41A3 HPS4 KLK14 LOX TUT1 USO1 CHERP PARP2 GGPS1 SHOX2 JAK3 SIPA1L1 ZNF143 LYRM4 KIF27 GAP43 POGK CCNA1 CCDC8 PKNOX1 AGTR1 BBX HIPK4 LILRA5 AMH ZSCAN2 CCDC9 DLGAP4 SMAD5 AKAP8L ALKBH7 CYTH1 ATP9B DCTN4 STAT4 PARP14 NPAS1 MTERF2 SMCR8 SMARCA1 SCN3A E2F3 FARSA CUL2 CELA2A TEX13B PRDM1 COL6A1 EHMT1 WIZ ZNF140 RAD21 SRP68 ZNF99 HBZ KLHL4 SYNCRIP ZNF354A ZNF595 ZNF501 MSANTD4 TMEM123 ID2 MAPK11 CDX4 GALNT13 KDM7A CAPRIN2 GALT GOLPH3 NCR2 RABGGTA AVPR2 PIK3CG NKX2-2 MYCN SLC38A6 HEG1 CDC42BPB PHACTR3 NFIL3 CBY1 YPEL1 P2RX2 KRT222 MED13 PA2G4 CFAP126 GPR108 NEMF GRAMD1B AP1M2 NEUROG1 OR10H4 FXYD6 CLDN6 MAOA GRK4 CCDC150 EFCAB5 TSPAN31 GRIA3 THAP2 ZNF606 EMILIN1 WDFY3 TOP1 OR2B6 TENM4 FBXO10 SPATA32 CDKN2C CTSE SNAP23 ZNF416 ERN1 KIR2DS4 PNLIPRP1 IL7R BAIAP2 KLK7 TCF12 SPRY4 RBM19 SERTAD4 OLIG3 CD1A TBX15 PGAP3 ACTB ATN1 GAD2 TNRC6B ELSPBP1 KIF12 ZNF221 OSBPL10 AIMP2 POPDC1 ZHX2 NPPC ZNF302 METTL2A USP7 SLC4A10 NKIRAS2 DCHS1 ZNF800 TMEM237 ZIK1 OLFM1 CA1 CACNA1A SPDL1 ACTR2 NLK SLC6A1 PNRC1 MYOD1 PAK5 FRMPD3 ZNF22 ATP1B4 NPFF AIRIM SGPL1 DTYMK ELK3 TARDBP CHMP4B CDKN2A DDR1 MISP CYFIP2 IL36G APOO MAP3K11 TBC1D9B MED23 TULP3 SAMD9L ENOPH1 SCD5 LRRN1 PRR15L TBC1D31 MCM7 ACTL8 ZNF596 ITGA4 MICAL1 MCCD1 CACHD1 KANK3 CDV3 HNRNPM LUC7L3 WDR36 ZSCAN18 B3GNT3 MS4A8 ACYP2 CST1 ODC1 SRP72 TTK TTC28 LRP10 HEXB RBPJ SLC44A2 TM4SF20 MYO9A SYN1 SLCO5A1 CNOT1 LGMN ZNF200 MAST1 HMGXB4 MSN DRC3 ITIH3 TBKBP1 ALOXE3 DOT1L MATR3 CLNS1A CENPF ATP6V0C FMR1 COMT TBCE ZMIZ1 KASH5 CAMK1D RAB3GAP2 HSD17B2 TICAM1 NPBWR2 KDM4A DNAJB6 CXCR4 POMT2 CACNA1B SRPRB ACTN3 ZCCHC8 TAF9B INSL5 CCR6 ALPP PRRC2A BHMT2 SGK1 A4GNT ZNF304 NKRF GPLD1
